Source: Rummagene, which extracts columns of genes from supplementary tables. Genes are given as human symbols even where the study used another organism, and not in the table's order.

Genes (10): FH MAX NF1 RET SDHA SDHB SDHC SDHD TMEM127 VHL
Column: v1.xml-Table_1-Gene

Paper: PMC11788041
